Paper: PMC10897549
Source: Rummagene, which extracts columns of genes from supplementary tables. Genes are given as human symbols even where the study used another organism, and not in the table's order.

Column: mmc1.pdf-0-gene; mmc2.pdf-45-gene
Genes (39): MT2A, TPSAB1, IFI44L, CSTA, VWA5A, APOE, MS4A2, CD9, MSR1, LTC4S, TNFSF10, MX1, CFP, IFIT1, HPGDS, TREM2, OASL, S100A8, S100A9, LGMN, LY6E, S100A12, C1QC, APOC1, GPNMB, FCN1, RBP7, VCAN, OAS3, GATA2, C1QA, TPSB2, CLU, OAS1, CLEC12A, RNASE1, CXCL10, C1QB, CPA3

Column: mmc1.pdf-1-PLBD1; mmc2.pdf-46-PLBD1
Genes (30): UCP2, CXCR4, OLR1, GPR183, FOS, CLEC10A, LRG1, HLA-DQA1, CPVL, HLA-DQB1, CXCL3, CCL20, HLA-DPA1, HSPA6, HLA-DMB, ZFAND2A, TIMP1, EREG, G0S2, SLPI, PI3, PPA1, NLRP3, S100A6, HCAR3, LRRC25, UPP1, PLIN2, CXCL8, HLA-DPB1

Column: mmc1.pdf-2-gene; mmc2.pdf-47-gene
Genes (38): FOS, TBC1D4, IL17A, CCR7, GPR183, GPR65, CTLA4, ANKRD28, LDHB, MAF, ANXA1, TNFRSF9, LAIR2, PLAC8, DUSP4, ITM2A, MAL, ICA1, PDCD1, ID2, IL2RA, AREG, BATF, YPEL5, FOXP3, TIGIT, IL7R, TOX2, LIMS1, CCL5, SLC2A3, PABPC1, TNFRSF4, FKBP11, KLRB1, GPR171, TNFRSF18, SH2D1A

Column: mmc1.pdf-3-CXCL13; mmc2.pdf-48-CXCL13
Genes (10): ANXA1, GIMAP7, PLAC8, IL7R, GIMAP4, LDHB, RPS4Y1, TRAT1, CCR7, TMEM204

Column: mmc1.pdf-4-gene; mmc2.pdf-49-gene
Genes (36): CD74, ACP5, CD70, KLRD1, HOPX, GZMB, SPRY1, GPR65, ITGB2, CD160, ENTPD1, S100A4, LDLRAD4, GPR183, HAVCR2, CD9, CCR7, CD63, CD27, TMIGD2, LGALS1, CAPG, GZMH, CXCL13, HLA-DPB1, SH2D1A, GZMK, CLU, DUSP4, GNLY, ITGA1, HLA-DRA, S100A6, PHLDA1, ZNF683, CD7

Column: mmc1.pdf-5-MT2A; mmc2.pdf-50-MT2A
Genes (10): GZMK, GPR183, CCR7, CD27, SH2D1A, CST7, ITGB2, DKK3, DUSP2, TRAT1

Column: mmc1.pdf-6-Ligand; mmc2.pdf-51-Ligand
Genes (20): CD86, VCAN, IL18, MRC1, SPP1, CCL20, CXCL16, TGM2, LGALS1, ICAM1, IL1RN, C3, FN1, IL1A, CD14, THBS1, CALM2, F13A1, IL1B, CD80

Column: mmc1.pdf-6-Receptor; mmc2.pdf-51-Receptor
Genes (13): SELL, ITGA4, PTPRC, CD69, S1PR1, IL1R1, IL18R1, IFITM1, CCR6, CTLA4, CD48, CXCR6, IL2RG

Column: mmc1.pdf-7-SPP1; mmc2.pdf-52-SPP1
Genes (17): IL18, CD80, TGM2, ICAM1, SPP1, MRC1, CLEC2B, LGALS1, VCAN, C3, CXCL16, CCL20, FN1, F13A1, CD14, CALM2, THBS1

Column: mmc1.pdf-7-ITGA4; mmc2.pdf-52-ITGA4
Genes (12): ITGA4, CD48, SELL, IL2RG, PTPRC, S1PR1, CTLA4, CCR6, CXCR6, IFITM1, CD69, KLRF1
